Paper: PMC13796094
Gene lists read by software from the paper's tables and supplementary files (Rummagene). Names were converted to human gene symbols, whatever the organism studied; row order is not kept.

Column: v1.xml-Table_1-Target
Genes (16): ALKBH5 CARM1 DNMT1 EZH1 EZH2 HDAC3 HDAC6 KDM6B METTL1 METTL3 NAT10 PADI2 PADI4 PRDX2 SIRT1 SIRT2
